Paper: PMC11711672
Gene lists read by software from the paper's tables and supplementary files (Rummagene). Names were converted to human gene symbols, whatever the organism studied; row order is not kept.

Column: 41598_2024_84018_MOESM1_ESM.docx-0-Gene
Genes (6): ABCB1 ALDH5A1 ALDH6A1 GSTM3 SLC28A1 UGT8

Column: 41598_2024_84018_MOESM3_ESM.pdf-0-UGT8
Genes (7): ABCB1 ABCG1 ALDH5A1 ALDH6A1 DPEP1 GSTM3 SLC28A1
